Source: Rummagene, which extracts columns of genes from supplementary tables. Genes are given as human symbols even where the study used another organism, and not in the table's order.

Genes (5): C1S C3 CFH CD55 SERPING1
Column: NEP-24-263.nxml--KEGG_complement_cascades
Caption: on information from KEGG and Biocarta databases, genes with differential expression upon exposure to PAX**2**  Differential expression of genes related to complement pathwaysOE/CONC3SERPING1CD55C1SCFH

Paper: PMC6585862
